Source: Rummagene, which extracts columns of genes from supplementary tables. Genes are given as human symbols even where the study used another organism, and not in the table's order.

Genes (17): PSMD1 RPS13 RPS15 RPS16 RPS17 RPS18 RPS19 RPS20 RPS21 RPS23 RPS24 RPS25 RPS26 RPS27 RPS28 RPS29 RPS5
Column: diagnostics-14-02768.nxml-Table_4-Paper_Number; diagnostics-14-02768.nxml-Table_7-Paper; diagnostics-14-02768.nxml-Table_13-No

Paper: PMC11640338
